Paper: PMC9729304 (part 15 of 25)
Gene lists read by software from the paper's tables and supplementary files (Rummagene). Names were converted to human gene symbols, whatever the organism studied; row order is not kept.

Column: 41467_2022_35043_MOESM8_ESM.xlsx-SD_TGFBRi_cluster13-gene
Caption: cell expressing G2/M cell cycle phase markers (G2/Mhigh) or progenitor-like cells expressing alveolar markers (Elf**5**)  Supplementary Dataset 5
Genes (1105): AADAT, ABCF1, ABHD14B, ABHD5, ACACB, ACER2, ACER3, ACLY, ACRBP, ACSL1, ACSL3, ACSL4, ACTA2, ACTB, ACTG1, ACTG2, ACTN1, ACTN4, ACTR3, ADAMTS1, ADAMTS3, ADAMTS4, ADAMTS9, ADGRG1, ADGRL2, ADRM1, ADSS2, AEBP1, AFAP1, AFF4, AGPAT4, AHCY, AK3, AK6, AKIRIN1, AKR1A1, AKR1B1, ALDH2, ALDOA, ALDOC, ALPL, AMD1, ANGPTL4, ANKRD11, ANKRD13C, ANKRD17, ANKRD22, ANXA5, ANXA8, API5, APLP2, APOE, AQP1, AQP5, AREG, ARF4, ARG2, ARHGEF2, ARL4A, ARPC1B, ARPC2, ARPC3, ARPC5, ARRDC1, ASPH, ATF3, ATF6, ATG101, ATP1A1, ATP1B3, ATP2A2, ATP2B1, ATP5F1A, ATP5F1B, ATP5F1E, ATP5IF1, ATP5MC1, ATP5MC3, ATP5MF, ATP5MG, ATP5PD, ATP5PO, ATP6V0C, ATP6V1B1, AXL, AZIN1, B3GALNT1, B3GNT2, B4GALT5, BACE2, BAG3, BARX2, BAZ1A, BBX, BCAM, BCAS2, BCHE, BCL10, BCL2L11, BCL7C, BCO2, BECN1, BGN, BICDL2, BIRC2, BIRC3, BIRC6, BLTP3B, BMP7, BOK, BPGM, BSG, BTAF1, BTBD10, BTG2, BTG3, BTN1A1, BZW1, C1R, C4B, CABCOCO1, CACNA2D1, CALD1, CALM2, CALML3, CALU, CAMK2N1, CAMK4, CAMSAP3, CAP1, CAPN2, CAPZA2, CAPZB, CASTOR1, CAV1, CAVIN1, CAVIN3, CCAR1, CCDC107, CCDC141, CCDC50, CCDC88A, CCN1, CCND1, CCNG1, CCNL1, CCT3, CCT6A, CD14, CD200, CD24, CD320, CD44, CD47, CD48, CD63, CD74, CD82, CD9, CDC42EP3, CDCP1, CDH1, CDH13, CDK2AP1, CDO1, CDR2, CDV3, CEBPD, CEP85L, CFL1, CGN, CGNL1, CHAC1, CHD1, CHD4, CHD7, CHI3L1, CHIC2, CHMP6, CHST1, CIRBP, CITED1, CITED2, CKAP4, CKB, CKS2, CLCA1, CLDN3, CLDN4, CLDN7, CLDN8, CLDND1, CLK1, CLTA, CLTB, CLTC, CMIP, CNKSR1, CNN1, CNN3, CNP, COL14A1, COL17A1, COL18A1, COL4A1, COL4A2, COL4A5, COL5A2, COL7A1, COL9A2, COMT, COPB1, COTL1, COX5A, COX6A1, COX6C, COX7A2, COX7B, COX8A, COXFA4, CP, CPNE8, CREBBP, CREM, CRIP1, CRISPLD2, CRYAB, CSAD, CSDE1, CSN1S1, CSN3, CSNK1A1, CSRNP1, CSRP1, CST3, CST6, CTNNAL1, CTPS1, CTSC, CTSH, CTSL, CWC25, CX3CL1, CXCL14, CXCL2, CXCL3, CYBA, CYC1, CYCS, CYTIP, DAAM1, DAB2, DAG1, DCLK1, DDAH2, DDIT3, DDT, DDX21, DDX3X, DDX6, DENND2C, DENND6A, DESI2, DEXI, DHRS3, DKC1, DKK3, DLK2, DLL1, DLX5, DNAJA1, DNAJA2, DNAJB1, DNAJB4, DNAJC8, DOT1L, DPEP1, DRAP1, DSC3, DSP, DST, DSTN, DUOX1, DUOXA1, DUSP1, DUSP14, DUSP5, DUSP6, DUSP7, DUT, DYNLRB2, DYRK2, ECE1, ECHDC1, ECI1, EEF1G, EEPD1, EFHD2, EGR1, EHD4, EHF, EIF1, EIF2S2, EIF3A, EIF3B, EIF3C, EIF4A1, EIF4A3, EIF4E, EIF4G2, EIF4G3, EIF4H, EIF5A, EIF6, ELAVL1, ELF1, ELF3, ELF5, ELOB, EMC6, EMD, EMP1, EMP2, ENC1, ENPP3, EPB41L2, EPCAM, EPHA2, EPRS1, EPS8, EPSTI1, ERH, ERP29, ERRFI1, ETF1, ETS1, ETS2, ETV4, EVA1B, EVA1C, F3, FADS1, FAM20C, FAM89A, FAM89B, FASN, FAT1, FBL, FBLIM1, FBXL22, FERMT2, FGF1, FGFR2, FGFRL1, FHL3, FHOD3, FJX1, FKBP4, FKBP9, FLNA, FLOT1, FMOD, FOS, FOSB, FOSL1, FOXP1, FRMD4B, FRMD6, FRMD8, FST, FSTL1, FTH1, FURIN, FUS, G0S2, GABBR1, GADD45A, GADD45B, GADD45G, GAPDH, GEM, GFPT1, GJA1, GKAP1, GLO1, GLS, GLUL, GMNN, GNAI2, GNG10, GNG13, GNG5, GNL2, GNL3, GOLIM4, GOLM2, GOT2, GPC4, GPM6B, GPSM3, GPX2, GRB2, GSN, GSS, GSTO1, GSTP1, GTF2F2, H2AZ2, H3-3A, H3-3B, H3-5, HAS2, HBEGF, HDAC1, HDAC2, HDGFL3, HDLBP, HERPUD1, HES1, HEXIM1, HIF1A, HIGD1A, HINT1, HIVEP2, HK2, HMGCS1, HMGN2, HMOX1, HNRNPA1, HNRNPA3, HNRNPAB, HNRNPF, HNRNPK, HOPX, HS3ST1, HS6ST1, HSDL2, HSP90AA1, HSP90AB1, HSP90B1, HSPA14, HSPA1B, HSPA4, HSPA5, HSPA8, HSPA9, HSPB1, HSPB8, HSPE1, HSPH1, HTRA1, ICA1, ICAM1, ID1, ID2, ID4, IDH2, IDI1, IER5, IER5L, IFI44, IFITM1, IFNGR1, IFRD1, IGBP1, IGFBP2, IGFBP4, IGFBP5, IGFBP7, IGSF3, IL17B, IL18, IL6R, ING5, INHBB, INSIG1, IPO5, IRF6, IRX1, IRX2, ISCA1, ISG15, ISG20, ITGA6, ITGB1, ITGB6, ITM2B, ITM2C, ITPR1, ITPR2, IWS1, JAG1, JAG2, JAK2, JAM3, JMJD1C, JUN, JUNB, JUND, KANK1, KCNH1, KIF1B, KIF5B, KIT, KITLG, KLC3, KLF10, KLF2, KLF4, KLF5, KLF6, KLHL21, KLHL29, KPNA1, KPNB1, KRAS, KRCC1, KRT14, KRT15, KRT17, KRT18, KRT23, KRT5, KRT8, LALBA, LAMA5, LAMB1, LAMB3, LAMC1, LAMC2, LAMP1, LAPTM4A, LBP, LCN2, LDHA, LDLR, LGALS1, LGALS7, LHFPL6, LIMA1, LIPA, LMNA, LMO1, LMO4, LMOD1, LPCAT3, LPL, LRP1, LRRC8C, LRRC8D, LRRFIP1, LRRFIP2, LTBP2, LTBP3, LTBP4, LTC4S, LUZP1, LYN, MAFB, MAFF, MAFG, MAGED1, MAGED2, MAGI3, MAGOH, MAP1B, MAP1LC3A, MAP2K1, MAP4K4, MAP7D1, MAPK3, MAPKAPK2, MAPKAPK3, MAPRE1, MARCKS, MARCKSL1, MAT2A, MBD2, MBNL2, MCEE, MDFIC, MDH2, MDK, MDM2, METTL9, MFGE8, MGP, MGST1, MGST2, MIA, MICOS10, MIER1, MKI67, MLF1, MME, MMP2, MORF4L2, MPRIP, MPZL2, MRFAP1, MSN, MSRB3, MT2A, MTHFD2, MTSS1, MUC15, MUSTN1, MYCBP2, MYG1, MYH11, MYL6, MYL9, MYLIP, MYLK, MYOF, NAA15, NAA25, NAMPT, NARS1, NASP, NBL1, NCOA7, NDEL1, NDFIP1, NDFIP2, NDRG2, NDUFA11, NDUFA12, NDUFA13, NDUFA5, NDUFB11, NDUFB5, NDUFB8, NDUFB9, NECTIN1, NEDD4, NEDD8, NEDD9, NEXN, NFE2L2, NFIA, NFIB, NFKB1, NFKBIA, NFKBIZ, NGEF, NIBAN1, NIFK, NINJ1, NIP7, NIPSNAP3B, NME2, NNAT, NOLC1, NOP56, NOP58, NPC2, NPDC1, NPTN, NR1I4, NRARP, NRG1, NRTN, NT5E, NTMT1, NUCKS1, NUDT4, OAF, OAZ1, OCLN, ODC1, OGFRL1, OLAH, OSMR, P3H3, PAFAH1B1, PAFAH1B3, PAK6, PALM2AKAP2, PAQR6, PAWR, PBDC1, PCNA, PCP4, PDCD10, PDCD4, PDCD6, PDGFA, PDK4, PDLIM2, PDLIM3, PDLIM4, PDLIM7, PDPN, PEBP1, PEG3, PELO, PERP, PFDN4, PFN1, PGAM1, PGK1, PGRMC1, PHB1, PHLDA3, PHPT1, PIK3CA, PIK3R1, PITPNA, PKN2, PLAAT3, PLAC8, PLAT, PLAUR, PLCE1, PLEC, PLEKHS1, PLET1, PLK2, PLK3, PLOD1, PLPP1, PLPP2, PLS3, PLSCR1, PLTP, PLXNB2, PMEPA1, PNP, PNRC1, PODXL, POFUT2, POLR1F, POLR1G, POSTN, PPDPF, PPFIBP1, PPIA, PPIC, PPM1D, PPP1R12A, PPP1R12C, PPP1R14A, PPP1R15A, PPP1R2, PPP2CB, PPP2R3A, PRDX1, PRDX2, PRDX4, PRDX5, PRDX6, PREX2, PRICKLE2, PRLR, PRMT1, PRNP, PROCR, PROM1, PROS1, PRPF38B, PRR27, PRR7, PRRG2, PRSS22, PRSS8, PSAT1, PSMA5, PSMA7, PSMB2, PSMB3, PSMB4, PSMD1, PSMD12, PSMD13, PSMD3, PSMD8, PSPH, PTGDS, PTGES3, PTMA, PTMS, PTN, PTPN1, PTPN11, PUM2, PURB, PVR, PXDC1, PXN, QSOX1, RAB10, RAB20, RAB21, RAB24, RAB25, RAB38, RAB5C, RAB5IF, RAB7A, RAB8B, RABGEF1, RAN, RANGAP1, RAP2C, RASAL2, RASD1, RASL10A, RASL11A, RASSF1, RASSF4, RB1, RBBP6, RBM3, RBMS1, RBP1, RBP7, RBPMS, RCAN1, RCN2, RELN, RFLNB, RGS2, RHEB, RHOB, RHOC, RHOJ, RHOV, RHPN2, RIOK3, RIPK1, RND1, RND3, RNF10, RNF39, RNPS1, ROCK1, ROCK2, RPS6KA1, RRAGA, RSPO1, RTN1, RTN4, RTP4, RUNX1, S100A10, S100A16, S100A6, SACK1H, SAMD4A, SAR1A, SARAF, SBNO1, SBNO2, SCARB1, SCD5, SCG5, SCNN1B, SCNN1G, SDC1, SDC2, SDC4, SDCBP, SEC11A, SEC11C, SEC61B, SEC61G, SEC63, SEMA3C, SEMA5A, SERPINB5, SERPINB9, SERPINE1, SERPINH1, SESN2, SFR1, SFRP1, SFT2D1, SGCG, SGK1, SH3BP4, SH3YL1, SHROOM3, SIAH2, SIK1, SIN3B, SKP1, SLBP, SLC12A2, SLC14A1, SLC25A25, SLC25A3, SLC25A4, SLC25A5, SLC2A1, SLC30A4, SLC34A2, SLC38A2, SLC3A2, SLC45A3, SLC5A8, SLC66A2, SLC7A1, SLC7A11, SLC7A5, SLIT3, SLTM, SMAD1, SMAGP, SMAP1, SMARCA2, SMARCA5, SMARCD2, SMARCE1, SMC2, SMIM22, SMIM3, SMS, SMTN, SNAI2, SNORC, SNX18, SOCS5, SOD1, SON, SOX10, SOX9, SPARC, SPCS1, SPHK1, SPRY1, SQOR, SRF, SRP14, SRPK2, SRSF3, SRSF5, SSR1, ST3GAL4, ST6GALNAC2, STAP2, STAT5A, STEAP4, STIM1, STK39, STK40, STMN1, STOM, STRAP, STRN3, SUB1, SUCO, SULF2, SVIL, SYNCRIP, SYNM, TACC1, TAF10, TAF7, TAGLN, TAGLN2, TALDO1, TANK, TAP1, TARS1, TAX1BP1, TAX1BP3, TBC1D9, TBCA, TC2N, TCEAL9, TCF7L2, TENT5A, TES, TF, TFAP2B, TGFB1I1, TGFB3, TGFBR3, TGM1, TGM2, THBS1, THOC7, THRSP, TIFA, TIMP1, TIMP2, TINAGL1, TKT, TLK2, TLN1, TLN2, TM4SF1, TMED3, TMEM123, TMEM254, TMEM38B, TMEM50B, TMEM51, TMF1, TMPRSS2, TMPRSS4, TMSB10, TMSB4X, TNFRSF11A, TNFRSF12A, TNFRSF1A, TNFRSF21, TNS3, TOB1, TOB2, TOMM20, TOP1, TPBG, TPM1, TPM2, TPM4, TRAPPC2B, TRIB1, TRIB3, TRIR, TRPS1, TSC22D3, TSPAN2, TSPAN3, TSPAN6, TSPO, TUBA1A, TUBA1B, TUBA1C, TUBB, TUBB2A, TUBB4B, TUBB6, TUSC2, TWSG1, TXN, TXNDC17, TXNDC5, TXNIP, TXNL1, TXNL4A, TXNRD1, U2AF1, UAP1, UBC, UBD, UBE2E3, UBE2J2, UBE2M, UBE2N, UBE2S, UBR5, UCP2, UGDH, UGT1A1, UNG, UPK1B, UQCR10, UQCRC1, UQCRH, UQCRQ, USP14, UTRN, VAPA, VASN, VASP, VAV3, VCAN, VCL, VCP, VGLL4, VIM, VMP1, VPS4B, VTCN1, WASF2, WASHC3, WDR1, WDR43, WEE1, WFDC2, WLS, WNT4, WNT5B, WSB1, XDH, XRN2, YAF2, YBX1, YBX3, YRDC, YWHAB, YWHAG, YWHAH, YWHAQ, YWHAZ, ZBTB20, ZFAND2A, ZFP36, ZFP36L1, ZFP36L2, ZFP91, ZPR1, ZWINT

Column: 41467_2022_35043_MOESM8_ESM.xlsx-SD_TGFBRi_cluster14-gene
Caption: cell expressing G2/M cell cycle phase markers (G2/Mhigh) or progenitor-like cells expressing alveolar markers (Elf**5**)  Supplementary Dataset 5
Genes (1999): AAAS, AADAT, AAMP, AARSD1, AASDHPPT, ABCF1, ABHD17A, ABHD17B, ABRACL, ACAA2, ACADS, ACAP2, ACAT1, ACIN1, ACLY, ACOT7, ACOT9, ACP1, ACP3, ACP5, ACRBP, ACSL1, ACTA2, ACTG2, ACTL6A, ACTN1, ACTN4, ACTR2, ACY1, ACYP1, ADAMTS1, ADAMTS3, ADAMTS4, ADAMTS9, ADGRG1, ADGRL2, ADI1, ADPGK, ADSL, AEBP1, AGRN, AHCY, AHR, AHSA1, AIMP1, AK2, AKAP11, AKAP9, AKIP1, AKR7A2, AKT1, ALDH2, ALDH7A1, ALDOA, ALDOC, ALG5, ALPL, AMD1, AMDHD2, ANAPC11, ANAPC13, ANAPC5, ANGPTL4, ANKRD11, ANKRD22, ANKRD26, ANKRD50, ANP32B, ANP32E, ANXA1, ANXA11, ANXA2, ANXA4, ANXA5, ANXA8, AP1S1, AP2S1, AP3S2, APEX1, APH1B, APOE, APP, APPL1, APRT, AQP5, AREG, ARF4, ARF5, ARG1, ARGLU1, ARHGAP5, ARHGAP8, ARHGDIA, ARL4A, ARL5B, ARL6IP1, ARPC5L, ARPIN, ARPP19, ARRDC4, ARSB, ASF1A, ASF1B, ASH2L, ASPM, ATAD2, ATF4, ATF6B, ATG3, ATG4D, ATP13A1, ATP2B1, ATP2B4, ATP5F1A, ATP5F1B, ATP5F1D, ATP5IF1, ATP5MC1, ATP5MC2, ATP5MC3, ATP5MF, ATP5PD, ATP5PF, ATP6V0C, ATP6V1D, ATP6V1F, ATP6V1G1, ATPAF2, ATXN10, AURKAIP1, AURKB, AVPI1, AXL, AZIN1, B2M, BABAM1, BAD, BAG3, BAIAP2L1, BAMBI, BANF1, BATF, BAX, BAZ1A, BAZ1B, BCAM, BCAS2, BCCIP, BCHE, BCKDHB, BCKDK, BCL2L11, BCL2L12, BCO2, BECN1, BEX3, BGN, BIRC2, BIRC3, BIRC5, BLMH, BLOC1S1, BLOC1S2, BLVRB, BNIP1, BNIP3L, BOK, BOLA1, BOLA3, BRD7, BRK1, BRMS1, BSCL2, BSDC1, BSG, BSPRY, BST2, BTBD1, BTN1A1, BTRC, BUB1, BUB3, BUD23, BUD31, C1QBP, C1R, CABCOCO1, CACNA2D1, CACYBP, CALD1, CALM2, CALM3, CALML3, CAMK1, CAMK4, CAPG, CAPN2, CARHSP1, CARNMT1, CASP3, CAST, CAV1, CAVIN1, CAVIN3, CBLC, CBR3, CBS, CBX3, CBX5, CCDC107, CCDC12, CCDC124, CCDC18, CCDC34, CCN1, CCNA2, CCNB1, CCNG1, CCNL1, CCS, CCT2, CCT3, CCT4, CCT5, CCT6A, CCT7, CCT8, CD14, CD200, CD302, CD320, CD47, CD59, CD63, CD81, CD9, CD99, CDC123, CDC20, CDC26, CDC37, CDC42EP3, CDC45, CDC50B, CDCA3, CDCA8, CDCP1, CDH13, CDK1, CDK2AP2, CDK4, CDK5RAP2, CDKN1A, CDKN3, CDO1, CDV3, CEBPB, CEBPD, CENPA, CENPE, CENPF, CENPH, CENPK, CENPM, CENPV, CENPW, CEP20, CEP70, CEP85L, CEP89, CETN2, CFAP20, CFAP298, CFAP36, CFDP1, CHAC1, CHCHD1, CHCHD3, CHCHD5, CHCHD6, CHD1, CHD2, CHD3, CHD6, CHD7, CHI3L1, CHIC2, CHL1, CHMP5, CIAO2A, CIB1, CIBAR1, CIRBP, CIRSR, CISD1, CISD3, CITED1, CITED2, CKAP2, CKAP4, CKAP5, CKB, CKS1B, CKS2, CLCA1, CLDN4, CLDND1, CLINT1, CLN6, CLNS1A, CLPP, CLTA, CLU, CMC1, CMPK1, CMTM7, CMTM8, CNBP, CNKSR1, CNN1, CNN3, CNOT10, COA3, COL14A1, COL16A1, COL17A1, COL18A1, COL4A1, COL4A2, COL4A5, COL5A2, COL9A2, COMMD1, COMMD3, COMMD7, COMMD8, COMT, COMTD1, COPE, COPS3, COPS4, COPS5, COPS6, COPS7A, COPS9, COQ10B, COQ7, COTL1, COX14, COX17, COX20, COX5B, COX7B, COXFA4, CP, CPAP, CPNE8, CRABP2, CRB3, CREB3L4, CRELD2, CREM, CRIP1, CRIPT, CRISPLD2, CROT, CRYAB, CRYL1, CSN1S1, CSN2, CSN3, CSNK1G2, CSNK2B, CSRNP1, CSRP1, CSRP2, CST3, CSTB, CSTF2, CTBP1, CTBP2, CTCF, CTDP1, CTNNAL1, CTNNBL1, CTPS1, CTSB, CTSC, CTSE, CTSH, CTSL, CTTNBP2NL, CUEDC2, CWC15, CXADR, CXCL1, CXCL14, CXCL16, CXCL2, CXCL3, CYB5A, CYB5B, CYBA, CYC1, CYCS, DAAM1, DAB2, DAD1, DAG1, DAP3, DAZAP1, DBI, DBNL, DCLK1, DCTN3, DCTPP1, DCUN1D5, DDB1, DDIT4, DDT, DDX1, DDX23, DDX24, DDX39A, DDX39B, DDX3X, DDX41, DDX46, DEGS1, DEK, DENND2C, DEPDC1, DERA, DEXI, DHFR, DHPS, DHRS4, DHRS7, DKC1, DKK3, DLAT, DLG3, DLGAP4, DLGAP5, DLK2, DLL1, DLST, DMXL2, DNAJA1, DNAJA4, DNAJB1, DNAJB11, DNAJB9, DNAJC19, DNAJC2, DNAJC7, DNAJC8, DNAJC9, DNLZ, DNMT1, DNPEP, DNPH1, DOHH, DPCD, DPEP1, DPH1, DPM2, DPP3, DPY30, DRG1, DSC3, DSCC1, DSP, DST, DTD1, DTX3, DTX3L, DTYMK, DUS1L, DUSP1, DUSP10, DUSP14, DUSP22, DUSP6, DUSP7, DUT, DYNLL1, DYNLT1, DYNLT3, EBP, ECH1, ECHDC1, ECI1, ECSIT, ECT2, EFHD2, EFNA1, EFNB2, EFS, EGFL8, EGR1, EHF, EHMT2, EIF1, EIF1AX, EIF2AK3, EIF2B2, EIF2B3, EIF2S1, EIF3C, EIF3D, EIF4E2, EIF4E3, EIF4EBP1, EIF4G2, EIF5A, ELAVL1, ELF1, ELF3, ELF5, ELOB, ELOC, ELOF1, EMC8, EML2, EML4, EMP1, ENAH, ENC1, ENO1, ENPP3, ENSA, ENY2, EPAS1, EPCAM, EPS15, EPSTI1, ERCC6, ERG28, ERH, ERLEC1, ERP29, ERRFI1, ESCO2, ESD, ESRP1, ETFA, ETFB, ETS1, ETV5, EVA1B, EVA1C, EVPL, EXOSC4, EXOSC5, EXOSC7, EXOSC8, EZH2, EZR, FABP3, FABP5, FADS1, FAM20C, FAM241B, FAM3C, FARSA, FAT1, FBL, FBLIM1, FBLN2, FBXL22, FBXO22, FBXO30, FBXO32, FCF1, FCGBP, FDPS, FEN1, FERMT2, FGFR1OP2, FGFRL1, FGG, FH, FHOD3, FIBP, FJX1, FKBP1A, FKBP2, FKBP3, FKBP4, FKBP9, FLNA, FMC1, FMOD, FMR1, FNBP4, FNTA, FOS, FOSL1, FOXN3, FRK, FRMD4B, FRMD6, FRMD8, FST, FSTL1, FUBP1, FURIN, FUS, FXN, FXYD3, FYN, FYRD1, G0S2, G3BP1, GADD45A, GADD45B, GADD45G, GADD45GIP1, GALE, GALK1, GALNT18, GALNT2, GALNT7, GART, GAS2L3, GAS6, GATAD1, GATAD2A, GATD3, GCC2, GCSH, GDF15, GDI2, GEM, GET3, GFUS, GGA1, GGH, GHITM, GHR, GINS1, GINS4, GIPC1, GJA1, GJB2, GK, GKAP1, GLO1, GLOD4, GLRX2, GLRX3, GLS, GLS2, GMFG, GNB2, GNG10, GNG13, GNG5, GNL3, GOLIM4, GOLM2, GON4L, GOT1, GOT2, GP2, GPATCH4, GPC4, GPM6B, GPS1, GPSM3, GPX4, GPX8, GRK6, GRN, GSN, GSTA4, GSTO1, GSTP1, GSTT2, GTF2A2, GTF2E2, GTF2H5, GUK1, H1-1, H1-2, H1-3, H1-4, H1-5, H2AX, H2AZ2, H3-3A, H3-3B, H3-5, H4C2, HACD1, HADHB, HAGH, HAS2, HAT1, HAUS4, HBEGF, HBS1L, HDAC1, HDGFL2, HEMK2, HEPACAM2, HERPUD1, HES6, HEXIM1, HID1, HIF1A, HIGD2A, HIKESHI, HINT1, HINT2, HIRIP3, HIVEP3, HK2, HMBS, HMGB1, HMGB2, HMGCS2, HMGN2, HMGN3, HMMR, HMOX1, HNRNPA1, HNRNPA2B1, HNRNPA3, HNRNPAB, HNRNPDL, HNRNPH3, HOMER2, HOPX, HP1BP3, HPF1, HRAS, HS3ST1, HS6ST1, HSD11B1, HSD17B12, HSD17B4, HSP90AB1, HSPA13, HSPA1B, HSPA5, HSPB1, HSPD1, HSPE1, HSPH1, HTATIP2, HTRA1, HYPK, IAH1, ICAM1, ID3, ID4, IDH2, IDH3G, IER3, IER5, IFI44, IFITM1, IFITM3, IFNGR1, IFRD1, IFT27, IFT43, IFT74, IGFBP2, IGFBP4, IGFBP5, IGFBP7, IGSF3, IL17B, IL18, IL33, IL6R, ILF2, IMMP1L, INCENP, ING5, INTS11, IQGAP2, IRAK1, IRF2BP2, IRF6, IRS2, IRX3, IRX5, ISCA2, ISCU, ISG20, ISYNA1, ITGA6, ITGA8, ITGB1, ITGB3BP, ITGB4, ITGB6, ITM2B, ITM2C, ITPA, ITPRID2, IVD, JAG2, JAK2, JAM3, JDP2, JPT1, JUND, KANK1, KCNH1, KDM1A, KGD4, KIF11, KIF1C, KIF20A, KIF20B, KIF22, KIF23, KIF2C, KIF4A, KIFC1, KITLG, KLF13, KLF4, KLF5, KLF9, KLHL13, KLHL22, KNSTRN, KRAS, KRCC1, KRT14, KRT15, KRT17, KRT18, KRT19, KRT23, KRT5, KRT7, KRT8, KRTCAP2, KTN1, LAD1, LAGE3, LALBA, LAMA5, LAMB1, LAMB3, LAMC2, LAMP2, LAMTOR1, LAMTOR2, LAMTOR4, LAPTM4A, LAPTM4B, LARP7, LBP, LCMT1, LCN2, LDHA, LDHB, LEFTY1, LEO1, LEPROTL1, LGALS1, LGALS3, LGALS7, LGMN, LHFPL6, LIG1, LIMA1, LIMD2, LITAF, LMAN2, LMNA, LMNB1, LMO1, LMO4, LMOD1, LONP1, LPAR6, LPCAT3, LPIN2, LRBA, LRP1, LRRC59, LRRC8C, LRRC8D, LSM1, LSM2, LSM3, LSM4, LSM5, LSM7, LSM8, LTBP2, LTBP3, LTBP4, LUC7L3, LUZP1, LYAR, LYPD3, LYRM2, LYSMD2, MACF1, MACROH2A1, MAD2L1, MAD2L2, MAF1, MAFB, MAFF, MAFG, MAGI3, MAIP1, MAL2, MAN1A2, MAN2A1, MAP1B, MAP1LC3A, MAP2K2, MAP7D1, MAPK13, MAPKAPK3, MARK2, MAT2A, MBD3, MBNL2, MCM2, MCM3, MCM5, MCM6, MCM7, MCTS1, MDH1, MDH2, MDK, MDM2, MDP1, ME1, MEA1, MED10, MED11, MED13L, MED29, MED30, MEF2A, MESD, MET, METTL5, MEX3C, MFGE8, MGAT2, MGAT4B, MGP, MGST1, MGST2, MGST3, MIA, MICOS10, MIDEAS, MIEN1, MIX23, MKI67, MKKS, MKNK2, MLF2, MLPH, MME, MMP2, MND1, MNS1, MOCS2, MORF4L2, MOSPD3, MPC1, MPND, MPRIP, MPST, MPV17L2, MPZL1, MPZL2, MRFAP1, MRPL11, MRPL12, MRPL13, MRPL14, MRPL15, MRPL16, MRPL17, MRPL18, MRPL20, MRPL21, MRPL22, MRPL23, MRPL27, MRPL30, MRPL32, MRPL34, MRPL35, MRPL36, MRPL37, MRPL38, MRPL41, MRPL42, MRPL44, MRPL45, MRPL50, MRPL52, MRPL53, MRPL54, MRPL55, MRPL57, MRPL58, MRPS11, MRPS12, MRPS14, MRPS15, MRPS16, MRPS17, MRPS18A, MRPS18C, MRPS21, MRPS23, MRPS24, MRPS25, MRPS26, MRPS28, MRPS33, MRPS34, MRPS35, MRPS5, MRPS7, MRPS9, MRTO4, MSLN, MSN, MSRB2, MSRB3, MT-ATP6, MT-CO1, MT-CO2, MT-CO3, MT-CYB, MT-ND1, MT-ND2, MT-ND3, MT-ND4, MT-ND4L, MT2A, MTCH1, MTCH2, MTFR2, MTREX, MTX1, MUC15, MUSTN1, MVB12A, MXD4, MXI1, MYB, MYC, MYCBP2, MYG1, MYH11, MYL12B, MYL6, MYL9, MYLK, MYO5C, N4BP1, NABP1, NABP2, NAMPT, NANS, NAP1L1, NAPRT, NAT9, NAXD, NAXE, NCAPG, NCAPH, NCOA7, NDC80, NDE1, NDFIP2, NDRG1, NDRG2, NDUFA11, NDUFA12, NDUFA2, NDUFA3, NDUFA6, NDUFA8, NDUFA9, NDUFAB1, NDUFB10, NDUFB3, NDUFB4, NDUFB7, NDUFC2, NDUFS2, NDUFS3, NDUFS4, NDUFS5, NDUFS7, NDUFS8, NDUFV1, NDUFV2, NDUFV3, NECAP2, NECTIN1, NEDD4, NEDD4L, NEDD8, NEDD9, NELFB, NELFE, NENF, NET1, NEURL3, NEXMIF, NEXN, NFE2L2, NFIB, NFKB1, NFKBIA, NFS1, NFU1, NIBAN1, NIBAN2, NIPSNAP1, NIPSNAP2, NIPSNAP3B, NME1, NME2, NMRAL1, NNAT, NOCT, NOL7, NONO, NOP10, NOP16, NPC2, NPEPL1, NPM1, NPTN, NR1I4, NR2F6, NR4A1, NR4A2, NRBP1, NRG1, NRIP1, NRM, NRTN, NSFL1C, NSMCE1, NSMCE4A, NSUN2, NT5C3B, NT5DC2, NT5E, NTAN1, NTPCR, NUBP1, NUCB2, NUCKS1, NUDCD2, NUDT1, NUDT14, NUDT16L1, NUDT2, NUDT21, NUDT4, NUDT5, NUF2, NUFIP2, NUMA1, NUP107, NUP37, NUP43, NUP88, NUSAP1, NUTF2, NXF1, NXT1, OAF, OARD1, OASL, OAT, OAZ1, ODF2, ODF2L, OGFRL1, OGT, OLA1, OLAH, ORAI1, OSMR, OSTC, OTOS, OTUB1, OXA1L, P2RX4, PA2G4, PABPC4, PABPN1, PACSIN2, PAICS, PAIP2, PAK1, PAK4, PALM2AKAP2, PANK2, PAOX, PAQR5, PARD6G, PARK7, PARP1, PARP2, PARP6, PARP9, PATJ, PAWR, PAXBP1, PBK, PCBD2, PCBP4, PCCB, PCK2, PCLAF, PCNA, PCP4, PDAP1, PDE4B, PDGFA, PDGFC, PDHB, PDK4, PDLIM3, PDLIM4, PDLIM5, PDLIM7, PDPN, PDZD11, PDZK1IP1, PEG3, PELO, PER3, PERP, PEX16, PFDN1, PFDN2, PFDN5, PGK1, PGLS, PGP, PHB1, PHB2, PHF14, PHF5A, PHGDH, PHLDA1, PHLDA3, PHPT1, PICALM, PIGX, PIK3CA, PIK3R1, PIN1, PIN4, PIR, PKN1, PLA2G12A, PLAAT3, PLAT, PLAU, PLAUR, PLEK2, PLEKHB1, PLEKHJ1, PLGRKT, PLIN2, PLK1, PLK2, PLK4, PLOD1, PLPP1, PLPP3, PLSCR1, PLTP, PLXDC2, PMEPA1, PMF1, PMP22, PMPCA, PMPCB, PMVK, PNKD, PNP, PNRC2, PODXL, POLA1, POLD2, POLE3, POLR1F, POLR1G, POLR2C, POLR2E, POLR2G, POLR2J, POLR2K, POLR3GL, POLR3H, POLR3K, POP4, POP5, POP7, POR, PPA2, PPARD, PPFIBP1, PPIA, PPIC, PPIF, PPIL1, PPIL3, PPM1G, PPP1CA, PPP1CB, PPP1CC, PPP1R10, PPP1R12A, PPP1R12C, PPP1R14A, PPP1R14B, PPP1R15A, PPP1R1A, PPP1R1B, PPP1R37, PPP3CA, PPP5C, PRAG1, PRC1, PRDX1, PRDX2, PRDX3, PRDX5, PRDX6, PRELP, PREX2, PRIM1, PRKRIP1, PRLR, PRNP, PROCR, PRP4K, PRPF19, PRPF38B, PRPF40A, PRPSAP1, PRR27, PRR7, PRSS22, PSAP, PSIP1, PSMA1, PSMA2, PSMA3, PSMA4, PSMA5, PSMA6, PSMA7, PSMB1, PSMB10, PSMB3, PSMB5, PSMB6, PSMB7, PSMB9, PSMC1, PSMC2, PSMC3, PSMC4, PSMC5, PSMC6, PSMD11, PSMD12, PSMD13, PSMD14, PSMD2, PSMD3, PSMD4, PSMD6, PSMD8, PSME1, PSME2, PSMG1, PSMG2, PSMG3, PSMG4, PSPH, PTCD3, PTGDS, PTGES3, PTGFRN, PTMA, PTMS, PTN, PTP4A1, PTPA, PTPN13, PTPRZ1, PTRHD1, PTS, PTTG1, PTTG1IP, PUM2, PXDC1, PXN, PYCARD, PYCR2, PYCR3, QDPR, QSOX1, R3HDM1, RAB13, RAB20, RAB21, RAB25, RAB3D, RAB7B, RAB8A, RAB8B, RABAC1, RABGEF1, RAC1, RACGAP1, RAD21, RAD23A, RAD23B, RAD50, RAD51, RAE1, RALBP1, RAMAC, RAN, RANBP1, RANGAP1, RAP2C, RARS1, RASA1, RASAL2, RASL10A, RASL11A, RBBP6, RBBP7, RBM17, RBM26, RBM3, RBM45, RBM5, RBM8A, RBMS1, RBP1, RBP7, RBPMS, RBX1, RCAN1, RDM1, REEP4, REEP5, RELL1, RELN, REM2, RER1, RESF1, REXO4, RFC2, RFC3, RFC4, RFC5, RFLNB, RGS2, RHEB, RHOA, RHOC, RHOJ, RHOQ, RING1, RIPPLY3, RNASEH2A, RNASEH2C, RND1, RND3, RNF126, RNF187, RNF19A, RNF19B, RNF213, RNF5, RNF7, RNH1, RNPEP, RNPS1, ROCK1, ROGDI, RPA3, RPL13A, RPL18, RPL18A, RPL22L1, RPL27, RPL29, RPL31, RPL36, RPL36AL, RPL41, RPL7, RPP40, RPS19BP1, RPS27L, RPS4Y2, RRAGA, RRAS, RRM1, RRM2, RRP12, RSPO1, RTCA, RTN1, RTN4, RTRAF, RUNX1, RUVBL1, RUVBL2, RYBP, S100A10, S100A11, S100A6, SAE1, SAMM50, SAP18, SAP30BP, SAPCD2, SAR1A, SAR1B, SAT1, SBSN, SCAND1, SCARB1, SCD5, SCG5, SCNN1B, SDC1, SDC2, SDCBP, SDF2, SDF2L1, SDF4, SDHA, SDHAF1, SDHAF2, SDHB, SDHC, SDHD, SEC61B, SEC62, SECISBP2L, SELENOH, SEMA5A, SENP6, SERBP1, SERF2, SERINC2, SERPINB5, SERPINB9, SERPINE1, SERPINH1, SERTAD1, SERTAD2, SERTAD4, SESN2, SESTD1, SF3A1, SF3B2, SF3B5, SFPQ, SFR1, SFRP1, SFT2D2, SGCG, SGO2, SH2D4A, SH3GLB1, SH3GLB2, SHISA8, SHROOM3, SIDT1, SIN3A, SINHCAF, SIRT5, SIVA1, SKA1, SKA2, SKAP2, SKIC8, SKP1, SLC16A1, SLC20A1, SLC25A10, SLC25A11, SLC25A20, SLC25A3, SLC25A39, SLC25A5, SLC2A1, SLC30A4, SLC35E4, SLC38A2, SLC39A14, SLC3A2, SLC41A1, SLC48A1, SLC66A2, SLC68A1, SLC7A1, SLC7A11, SLC7A5, SLIRP, SMAGP, SMARCA2, SMARCA4, SMARCC1, SMARCD2, SMC2, SMC4, SMIM14, SMIM22, SMIM26, SMIM3, SMIM31, SMIM8, SMS, SNAI2, SNAPC3, SNCG, SND1, SNF8, SNORC, SNRNP25, SNRNP27, SNRNP40, SNRNP70, SNRPA, SNRPA1, SNRPB, SNRPB2, SNRPC, SNRPD1, SNRPD2, SNRPD3, SNRPE, SNRPF, SNRPG, SNX18, SNX2, SNX5, SNX6, SOCS1, SOCS5, SOD2, SOX9, SPARC, SPC24, SPC25, SPCS1, SPCS2, SPDEF, SPHK1, SPINK8, SPINT1, SPR, SPRY1, SPTLC1, SRA1, SRI, SRP14, SRP19, SRP9, SRRM1, SRRM2, SRSF1, SRSF3, SRSF7, SRSF9, SS18L2, SSB, SSBP1, SSR2, SSR4, SSRP1, SSU72, ST13, ST14, ST3GAL1, ST3GAL4, ST6GALNAC2, STARD10, STARD3, STAT3, STC2, STEAP4, STK16, STK40, STMN1, STOML2, STRBP, STUB1, STX16, STXBP6, SUB1, SUCLA2, SUCLG1, SUCO, SUDS3, SUGP1, SUGT1, SULF2, SUMO1, SUMO3, SUMO4, SUPT16H, SUPT4H1, SUPT6H, SUSD6, SVIL, SWI5, SYF2, SYS1, TACC1, TACC3, TACSTD2, TAF10, TAF13, TAF1D, TAF3, TAGLN, TAGLN2, TAMM41, TARBP2, TAX1BP1, TBCA, TCEAL9, TCF12, TCF7L2, TCP1, TDG, TDP2, TEAD2, TECR, TEN1, TES, TESC, TEX30, TF, TFAM, TFAP2B, TFAP2C, TGFB1I1, TGFB2, TGFB3, TGFBR3, TGM2, THBS1, THOC7, THOP1, THRSP, THYN1, TIAL1, TIFA, TIMM10B, TIMM13, TIMM17A, TIMM21, TIMM22, TIMM23, TIMM8B, TIMP1, TIMP2, TIMP3, TINAGL1, TIPARP, TJP3, TK1, TKT, TLE4, TLN1, TLN2, TM4SF1, TMA16, TMA7, TMCC3, TMED1, TMED4, TMEM134, TMEM14A, TMEM183A, TMEM223, TMEM230, TMEM254, TMEM259, TMEM38B, TMEM47, TMEM51, TMEM54, TMEM59, TMEM63A, TMEM98, TMOD3, TMPO, TMPRSS6, TMSB10, TMSB4X, TNFRSF11A, TNFRSF12A, TNFRSF1A, TNFRSF21, TNFSF10, TNS3, TOM1L1, TOMM20, TOMM22, TOMM5, TOMM6, TOMM7, TOP1, TOP2A, TOR1AIP1, TOR1AIP2, TP53, TPBG, TPD52, TPD52L1, TPD52L2, TPH1, TPM1, TPM2, TPPP3, TPT1, TPX2, TRA2A, TRABD, TRAF3IP2, TRAF4, TRAM1, TRAP1, TRAPPC1, TRAPPC2B, TRAPPC3, TRAPPC4, TRAPPC5, TRIB1, TRIB3, TRIM2, TRIM25, TRIM28, TRIM29, TRIR, TRMT112, TSC22D1, TSC22D2, TSEN34, TSG101, TSLIG1, TSPAN12, TSPAN13, TSPAN7, TSPO, TSPYL1, TST, TTK, TUBA1A, TUBA1B, TUBA4A, TUBB, TUBB2A, TUBB4B, TUBB6, TUBG1, TUFM, TUFT1, TXN, TXN2, TXNIP, TXNRD1, TYMS, UAP1, UBASH3B, UBC, UBE2C, UBE2D3, UBE2K, UBE2L3, UBE2L6, UBE2M, UBE2N, UBE2Q1, UBE2S, UBFD1, UBL4A, UBL5, UBQLN1, UBXN4, UCHL5, UCP2, UFC1, UGT1A1, UHRF1, UHRF2, ULK1, UMPS, UNC119B, UPF3B, UPK1B, UQCC2, UQCC3, UQCR10, UQCR11, UQCRC1, UQCRC2, UQCRFS1, UQCRH, UQCRQ, USP1, USP39, UXS1, VBP1, VCAN, VDAC1, VDAC2, VDAC3, VEGFA, VIM, VKORC1, VPS13A, VPS53, VRK1, VTA1, VTCN1, VWA1, WDR18, WDR43, WDR5, WEE1, WFDC2, WIPF1, WNK4, WNT4, WNT5B, WNT7B, WSB1, WWTR1, XDH, XPNPEP1, XPO1, YBX3, YES1, YJU2, YPEL5, YTHDC1, YWHAE, YWHAQ, YWHAZ, ZBED3, ZBED5, ZBTB20, ZBTB21, ZBTB7A, ZC3H12A, ZC3H14, ZC3H8, ZCCHC7, ZCRB1, ZDHHC3, ZFAND5, ZFP36L1, ZFP36L2, ZFR, ZMAT2, ZMAT5, ZMIZ1, ZMYND11, ZNRD2, ZRANB2
